Gene lists read by software from the paper's tables and supplementary files (Rummagene). Names were converted to human gene symbols, whatever the organism studied; row order is not kept.

Genes (7): ANGPT2, KISS1, SDC3, SPARC, TGFB1, THBS1, TIMP1
Column: 10456_2016_Article_9513.nxml--Gene_symbol
Caption: angiogenesis-limiting factors was compared in FTB versus TTB. Thus, their transcriptomes were screened for 4**2**  Genes encoding anti-angiogenic proteins differentially expressed between first or third trimester trophoblast (signal > 200, fold change >2 or <−2) as determined by microarray analysisSERPINF1/PEDFTHBS1TIMP1SPARCSDC3TGFB1ANGPT2KISS1

Paper: PMC4930480
